Paper: PMC9509584
Source: Rummagene, which extracts columns of genes from supplementary tables. Genes are given as human symbols even where the study used another organism, and not in the table's order.

Column: 13024_2022_Article_566.nxml--Receptors_interacting_with_apoE
Caption: ApoE can also bind proteoglycans and glycosaminoglycans [14**2**]  Described binding affinities of the apoE isoforms to the lipoprotein-binding receptors LDLR, LRP1, VLDLR, and the endocytic receptor SORLAapoE2LDLRLRP1VLDLRSORLA/LR11
Genes (7): LDLR, LRP6, TREM2, LRP1, TLR4, VLDLR, LRP5
